Paper: PMC11544636
Source: Rummagene, which extracts columns of genes from supplementary tables. Genes are given as human symbols even where the study used another organism, and not in the table's order.

Column: CCS3-18-e12047-s001.xlsx-Supplementary_Table_S1-Supplementary_Table_S1_Primers_used_in_RT-qPCR
Genes (7): AURKA SACK1D KIF20A KIF2C LMNB1 NUF2 FOXM1

Column: CCS3-18-e12047-s001.xlsx-Supplementary_Table_S2-Supplementary_Table_S2_554_differentially_expressed_genes_between_DOX_and_CTR_D0_in_A673pTERshEWS_FLI1_model
Genes (468): SAG RBP1 TDG OSTF1 PLEKHA7 HEATR4 MCM10 DMAC1 SOX2 WARS1 SPINK1 GAS2 PCDH17 PCNA GAS1 RND3 PCDH9 OVOL3 TNFSF9 CHAF1A LY6K TUSC1 PARVA CASP5 PLEKHG7 ASS1 TNNC1 DDIT3 CTSG ERCC6L ANLN MCM2 FRG2C GADD45A ACTA2 WTIP GNB5 CH25H FSTL1 RNF168 BEND6 SLC43A2 NUPR1 DDAH1 GSTO2 PIERCE2 NCAPG TYMS SYNE3 OR12D1 AMBN PLAC1 PTPDC1 CFAP96 PLA2G4C MT1B IGDCC4 GDF15 CXCR4 MYOM2 NOG SAA2 MCM4 TAGLN HMGCS1 CDT1 PARM1 LRRC75B ASPM BBC3 SCRG1 LURAP1L TRIM29 JCAD TCF19 RAB39A CACNB2 TSPAN16 RBKS MT1H SRSF2 CCNE2 WDR86 SAMD3 GPRC5A CCNF AMPD1 PLCXD3 MIB1 SPX WIPI1 DHCR7 NASP SNTG1 CDH8 PLAAT1 HSPB2 MEI1 CREG1 NDNF ATPAF1 RANBP6 PCSK9 GPR19 PTPRH UNC5B IL13RA2 POU2AF3 KLF4 BHLHE22 CHRNA5 SPATA20 RIMS3 ZBED3 RIBC2 C8B TCP11L2 NDC1 CENPK DNA2 CHAC1 RAB33A AFAP1L1 DEFB107A IDUA MFAP4 PENK DPF3 GRM2 ORC6 CXCL14 GAB2 SCN4B ST3GAL6 FZD8 GBP3 PCK2 TCHH UTS2B EDIL3 KRT34 MT1A CDC25A GDAP1 BRCA2 TMEM88 CENPI PCSK1 ECT2 CD79A MASTL EPAS1 LAMP3 CTSO TMEM150A IDNK ERICH2 NCAPD3 MAP1LC3A CYB5B DDIT4 FANCD2 GPT2 OR8B8 DCP2 WNT2B SERPINB6 KCNA2 ECM2 ATAD2 SYNC MT-ND6 RUNX2 LOXHD1 LRTM1 DOCK6 NAT16 UACA ALPK2 MVP ADGRG1 AMT PHYHD1 TM6SF1 MFSD2A CBLN2 CASTOR1 UPP1 TTLL1 PRR5L CCR7 NRARP SLFN13 FGF14 FGFR3 PNPLA3 LARP6 FUT1 CYTL1 PAPSS2 TPM1 GINS4 VEPH1 KNTC1 LOX IGFBP6 CCN2 E2F1 FANCA LPIN3 PAQR4 MLXIPL DIRAS3 TRAPPC6A ZCWPW1 MFNG IDI1 MYCN TIMP4 NNMT CABCOCO1 HASPIN IL1A CSTA MT2A PCSK2 IGSF10 SQLE ADSS1 BTBD17 NTN5 LGALS3 CDH10 ADGRG7 DDIAS SLC41A2 FGGY ANKH ZNF730 ASMT CCPG1 FZD1 GUCY1A2 NT5E SPICE1 RENBP IL20RB RFC3 AKNA SCNN1G CD163L1 ATF5 DNMT1 L3MBTL2 SIPA1L2 SLC16A6 S100P CERKL CAPN12 TCEA1 LIPI DYNC1I1 THEM6 CARD16 ADRA2C SESN2 SH3D19 ABCD3 GSDME LYRM9 PTGS2 CRYAB L1TD1 APLN ISG20 CAVIN2 SSTR1 TRIB3 CDCA4 TPD52L1 EVA1A INHBE PBK EMP2 ARHGEF39 TMEM97 TSC22D3 TAS2R20 IFI27L2 RGS16 TRIM15 PTGER4 C11orf87 DNAI7 DCLRE1A S100A2 CDC42EP1 E2F8 LIMS2 ZNF208 GCHFR EHD2 ZGRF1 ASL HSD3B7 DDX46 TSLP SERPINB13 CFAP251 RASGRF2 COTL1 ANKRD22 ZNF341 GDF10 ADGRG6 ACP5 E2F2 GDAP1L1 PROKR1 ELOVL6 PLK4 AFG2A SEZ6L NMRK1 PPP1R15A MVD DPEP1 TBC1D2 PDLIM2 BEX2 ESCO2 CAMK2N1 MYB SDSL P4HA2 NPY1R FBXO43 CREB3L1 IL7R BLM NEMP1 RHOC TGFBI HERPUD1 TRMT9B TMSB15A MARCHF4 FAIM2 CCN1 ULK4 DRC7 NOXA1 FFAR3 INCENP MYO10 CTHRC1 FAM222A SMKR1 RNF187 ALDH2 CDK2 INPP1 RFTN1 DRD1 LRFN1 HMGCR REXO2 VAMP8 NPTX2 MCM3 MOV10L1 BDKRB2 DKK1 ZNF728 BEST1 C17orf107 S100A11 SPOCD1 TUFT1 SYNPR CTF1 HRK INSIG1 DNAH10 CDK1 SGK1 CDH6 SOSTDC1 GXYLT1 MT1M CIMAP1C ARHGEF28 PLD5 PLEKHB1 DEMA1 SLC22A4 RRM2 LONP1 ARHGAP20 COXFA4L2 SLC2A12 IL32 RSPH1 ANKRD1 DHCR24 EBI3 ANGPTL4 ARHGAP26 TRAM2 PRSS35 BOK MYH2 PRKCH NIPAL4 OGFRL1 ACAD11 LRRC9 C1QTNF1 U2AF1L4 FTL ZNF676 HAPLN1 KIF11 CYFIP2 KPRP MCM6 GPR68 NPHS2 SSUH2 PCDHB16 BMP6 TAS2R16 JDP2 HKDC1 MYOM1 ZNF736 KRT80 VSNL1 NDRG1 SPMIP8 FLRT1 KRTAP19-8 BEX4 CDC45 FAM111B PTX3 ABCG1 MYL5 MYOF KCNN4 ZNF367 SBSN POLQ HID1 CA9 NUAK2 KLHDC7B AKR1B1 MIOX HOXB9 PASK BCL2L10 OR2J2 NXPH2 SALL4 TMSB4X TNFRSF10C FCRLA

Column: CCS3-18-e12047-s001.xlsx-Supplementary_Table_S3-Supplementary_Table_S3_920_differentially_expressed_genes_between_DOX_and_CTR_D0_in_A673pTERshCD99_model
Genes (869): NRARP ADRB3 FBLIM1 PINK1 SLC30A3 CYTL1 HSD17B14 DLX2 ARPIN MVD CAMK2N1 LY96 JDP2 SSUH2 SACK1D DACT3 ATP1A2 LURAP1L CHAF1B CLUH P2RY1 SLC27A4 MNX1 SERPINB6 IFI27L2 CTHRC1 HAUS3 PARP8 HRK ZNF273 CCDC102B ISG20 PCDH1 THEM6 GMNN MPZ RCOR2 TMEM150A IL6R NUAK2 CHRM1 TAMALIN QKI FGGY HBA2 ARHGEF28 ADSS1 SEMA3A P2RX7 MXD4 MYL5 CDC14B LBHD2 TLCD3A RHOC CYSTM1 VPS13C NGB SRSF2 NXN NIBAN1 SPOCD1 WNT10B RBKS HLCS MCM7 PLCXD3 MEI1 SLC43A2 MASTL HEBP2 LAD1 ADGRG7 SLC35F3 UBTD1 UST PARD3B PROS1 CAST FAM228B RRP1 ENPEP GUCY1A2 REXO5 RAMP1 EPAS1 MOV10L1 MAD2L1 MT-ND6 NMRK1 SMKR1 CH25H NQO1 IGF2BP2 ACP5 HID1 CASTOR1 DEPDC1B NUAK1 PYGO1 ITGA6 UPP1 MVP CACNA1A DUSP18 PRSS35 CENPH KIF2C RRM2 ACTR2 BLM RFWD3 FAM43A ABHD11 IFITM2 GPR20 KCNN4 KNSTRN ZFP36L1 UNC5D TBC1D2 PPP1R2 MGST1 DRAM1 HERPUD1 KRT80 CARD16 HAUS6 ESPL1 CAPN10 FBXO2 STEAP1B DISC1 LRP8 ENDOG MYCN GCC2 H2AX E2F2 TGFB2 CDC25C ITPRID2 ZNF608 INHBE CENPO PRAG1 MYBBP1A PLA2G4C GOLGB1 CYCS TMEM74 INPP4B MELK GSG1 ZNF691 SAMD12 HMGCS1 ZNF541 SLC26A2 CORO2B HSPA8 CCNK RDH13 DNAAF4 ANXA4 PPP1R3G FTL BCL9L PLEKHA7 PCSK9 PRPH ZNF260 PDE5A CREBRF TNS2 ERCC6L DDIAS CDKN2A GPR19 SPATA20 JAKMIP3 SPRY2 IGSF10 RSPH1 FOXB1 MEF2B CRTC1 MT1A TUT4 NOS3 ZIC2 IFIT2 DLG1 GGCT PENK ZNF789 BBOF1 IL1B SLCO4A1 PXK CSTA PTX3 JCAD SPINK1 ADM CALM1 MAML2 NEIL3 ISLR RAD51AP1 ZNF367 TLE4 POLA2 TCP11L2 KCNT2 INCENP NEK1 IL20RB CAVIN2 PFAS SLC37A1 CTSF SLC4A7 KIFC1 REST HSBP1L1 POU3F3 E2F8 PUS1 E2F1 BEND6 KLF2 UHRF1 ADGRF3 EBP DLGAP4 CAB39L ITGB1BP2 SLC38A5 PCTP AMPD1 COL6A1 AFAP1L1 IL1A ETS2 TRAF2 KRT34 PAPSS2 NEK8 SLC32A1 COL5A1 SATB1 ADGRG1 SLC46A3 NR2C2AP PPAN PAQR4 PCDHAC1 ZMYND19 MSMO1 DHX9 SERPINB13 LPP SKIL TGFBI LPIN3 ACY1 CLSTN3 RMI2 CEP72 RGS8 ARHGAP5 HOXB9 CDC45 SPC25 IRX3 DEPP1 WARS1 TPPP3 N4BP2L2 SPRR2A TK2 GBP4 BMPER RHOB ADCY6 CITED1 APOBEC3C KRTAP4-9 BUB1B AHNAK2 NCAPG2 RFTN2 CSTF3 NUDT15 AKAP1 IDNK DZIP3 YPEL3 ASCL5 FERMT2 PRR5L ORC6 SYCE3 PTPRH PNN RAB39A IL32 PRR36 FYN KIF20A DGKZ COTL1 ORC1 ALDH2 HMGA2 BDKRB2 FGFBP3 CAPN5 MCM2 FBXO11 REEP2 CLN6 OLFML3 LRRC75B MCAM HSPB2 PLK2 FGFR3 PKP2 RFLNB RAD51 CMTM5 CTSG TCEA1 PNO1 SYTL1 MRPL38 RADIL EXO1 ZNF423 ULK4 CITED4 ASS1 CD164 INSIG1 PASK PRMT5 FLYWCH1 EVA1A CAPRIN1 KCNMB4 ZFP36L2 SPATA17 NRCAM SRPX2 PSMC3IP PCNX2 RFC3 MT1B TRIP13 NOXA1 ACTA2 GATD1 DNAI1 AKR1C1 DDIT3 MYOM2 KIF21A EFCAB6 PGPEP1 CCDC142 CNTN6 TOMM40 FEV DAB2 WDR76 ATAD2 PELI2 GEM ICA1L GDF15 FAM114A1 PLEKHB1 SCN3B ALDH1L2 FEN1 PHYH NTN5 DHCR24 HS3ST4 RECQL4 MT1X DYNC1I1 SLC16A5 KCTD19 IQSEC2 PLAC1 WNT6 MYO15B TLX2 TOE1 CARD10 E2F7 TICRR AHSA1 GCHFR WBP1L AUNIP CHAF1A TPPP ETV4 LPCAT1 PLEKHG1 P4HA2 APBB1 PNMA6E MAP1LC3A KNTC1 ODAD2 ZBED3 CASP1 TG PRKCH LMNB1 BARD1 SMIM1 SOX1 FAP ABLIM1 PTGER1 CTF1 MYOM1 APC2 NR0B1 SPX FBXO10 PAPPA FIGNL1 KLHDC7B GAB2 LIMS2 CIB4 TSPAN18 VASN PCDH8 NEMP1 SLC40A1 MIOX SLC29A1 RAB39B HNRNPD TMEM63C LOX NASP MT-ND2 WIPI1 CLIP3 FMOD RHOU MCM6 CMTM8 MYEOV CDC25A SKIC8 FFAR3 PANK4 ATF3 FAM171B CHAC2 BDP1 LAMP3 DNAH10 PPCS SLCO3A1 NXPH2 OSTF1 FTHL17 TOR1B CCN1 MFAP4 UAP1 LRRN4CL TFPI SLC22A4 SLC48A1 ACLY ITPRIPL1 SH2D3C LRRC49 CDCA7 TUBB6 NPHP3 CAPG CEP85 PDE6A PIF1 MRTFB SLC16A13 SPATA6 GFRA2 HSPB3 MT2A SCRG1 IL7R XRCC2 LARP6 APOE SOCS1 TTLL1 GAB1 FSTL5 ABCG1 ACAP2 FDPS PHTF2 POLQ DHRS3 SSTR1 PRDM5 FUT1 ANGPTL1 TIGD3 MMP24OS FN1 CLGN FEZF1 SPOCK1 CKS1B BABAM2 MZT2A ROCK1 PDLIM7 PADI1 NNT CLCN4 CDC20 HMCN2 MT1F ENOPH1 MICB CHRNA5 RBMS3 LOXHD1 BDKRB1 ABHD3 KRT14 MCM8 SUCLG2 SGK1 HASPIN WT1 GDAP1L1 SYNPR CDCA3 ATF5 POLE BHLHE22 CPEB1 TMEM97 EI24 GALNT9 COPZ2 SLC25A19 DDX21 CLIP1 MXI1 SLC1A3 DDIT4 TEDC2 FANCA BEX2 HKDC1 ZNF341 PDCD4 GARIN5A ESRP1 SDK2 SPIB VEPH1 RFC2 TUBA1C LDHA IGDCC4 FBLL1 PSTPIP1 SELENOM STEAP1 CCDC159 GADL1 LRRC2 CPS1 ACOT1 MTHFS GULP1 NANP PTPRF PLAU CTSO NUDT14 WTIP S100A6 CYP4F22 LRP12 TIMP3 IL21R CREG1 SLC16A6 ACSF2 PTPDC1 TEX19 NADK2 NR4A3 PDXP RGS9BP SLC29A2 RAB43 CREB3L1 FLRT1 NEDD9 PIGW CDK2 AURKB SORCS1 RNF187 CSPG5 DTL MGLL MSRA TMEM200A LMNTD2 NPY1R NRM DCLRE1A ATP1A4 CHAC1 EMID1 PDSS1 HMOX1 SUV39H1 PTPRJ RUMY4 EFEMP2 ATAD5 NDC1 SPEG HTR1F CDH12 NNMT PRKACB ZBTB20 CCDC136 TRIM66 TRIB3 LRRC56 SDSL NBDY AKR1B1 RGS5 VDAC1 EHD2 CXCL14 ITGA3 LOXL3 ITPKB UTS2B TSPAN10 BST2 RASAL3 CGNL1 ACP3 PBK CDH15 SGCG SEMA3B MTFR2 ROCK2 SYNC SLC44A5 SUN2 TMEM88 KMO IDI1 VSTM2L SIPA1L2 CFAP263 AFG2B ATP9A MCM4 FGFRL1 SEPHS2 C1QTNF1 KCNAB3 TIMP4 ARHGAP26 SLC5A6 POLE2 SCNN1G ROBO1 TCF19 ANKRD22 ESRRA MCM5 BBS9 TBC1D19 ZCWPW1 RAD54L S1PR5 DSCC1 FOSL2 MLXIPL SLC7A11 AKNA SCAMP5 DSN1 ELF1 ITPR1 ARHGEF2 NME9 FSTL1 STARD10 FAR2 SHTN1 NIPAL3 PNRC1 ABTB1 PLCB1 ISM2 CALD1 SCN9A HMGCR MCM10 SYNE3 IGFBP6 COL18A1 CNN2 CYS1 NUPR1 GREM1 TMEM59L L3MBTL2 TMEM33 PCYT2 PCNA MND1 FBXO16 PKMYT1 GUCA2B LIPH STAC2 CTRL TSC22D3 LRP1B GINS1 GM2A CHMP4C CDCA4 AURKA SCG2 DCLRE1B RAPGEF2 DENND2C TOP2A SH3D19 IRF1 CROCC2 DCC SYT11 RBP1 FAIM2 MT1H NUP155 CLDN1 AEN SRXN1 PPIC RHCE RASA4B TMEM229A PISD GAS1 PLK4 RAB15 COL5A3 PRRT4 HAUS8 PARVA MCM3 RASGRF2 CABCOCO1 ETNK2 CCNA2 CLSPN HSD3B7 PCDHAC2 LURAP1 CCNF UNC5B QSOX2 GOLGA8R ERICH5 DCLK1 EBI3 CHEK1 LYRM9 TACC3 GPNMB RAB38 APH1B EGR4 PCDHGB4 FLVCR1 OPTN LGI4 EEIG1 PTGIR PARM1 TM6SF1 SLC67A1 SLC19A1 CBLN3 CCN3 DDB2 ALPK2 NUF2 BCL2L10 ARHGAP42 NT5DC3 MCEMP1 RENBP PARP10 SLC4A3 CENPB CCPG1 MARCHF4 LGALSL EEF1A2 DDN TUBA1A SH3KBP1 S100P QRFPR TRAPPC6A ANGPTL2 RUMY2 HHAT DHCR7 SLC37A4 SMDT1 TMOD3 MVK CACNA2D1 CDT1 NCAPD3 CHPF APELA ALCAM DOCK11 CRYAB SSC5D BCAS1 TMEM54 NTN4 SDCBP ABHD8 CCN5 RIMS3 NPTXR EZHIP

Column: CCS3-18-e12047-s001.xlsx-Supplementary_Table_S7-Supplementary_Table_S7_Four_cluster_profiles_using_short_time-series_expression_miner_STEM_algorithm_in_A673pTERshEWS_FLI1_model
Genes (94): SLC43A2 GNB5 SMKR1 ASS1 NIPAL4 ANKRD22 FCRLA REXO2 TM6SF1 MVP MT-ND6 IL7R GAB2 LAMP3 LOX CSTA C1QTNF1 TUFT1 ALPK2 AKNA UNC5B TMSB4X GUCY1A2 UPP1 PLAAT1 PTPDC1 BEND6 OSTF1 CTSG HERPUD1 OGFRL1 WNT2B MYH2 CYFIP2 DNAH10 MOV10L1 IL1A SCRG1 HKDC1 PPP1R15A IDUA TSLP KRT34 ERICH2 CCPG1 KLF4 LIMS2 DDAH1 ARHGEF28 VEPH1 RBP1 OR8B8 ANKRD1 ZNF341 PTPRH COTL1 BDKRB2 RBKS INHBE GADD45A IL32 CH25H LY6K LARP6 U2AF1L4 PLAC1 NUPR1 KLHDC7B LONP1 CASP5 CAVIN2 S100A2 ALDH2 AKR1B1 ULK4 GPT2 TBC1D2 RHOC MT1M SPINK1 TPD52L1 TRIM15 S100P PTX3 RGS16 IL20RB ABCG1 JDP2 SAG CCN2 NNMT RUNX2 SNTG1 ECM2

Column: CCS3-18-e12047-s001.xlsx-Supplementary_Table_S7-Unnamed_1
Genes (20): WARS1 ISG20 DDIT3 HOXB9 FFAR3 ATF5 SESN2 SPX TCEA1 TRIB3 GDAP1L1 GDF15 BEX2 PCK2 FUT1 SLC16A6 CHAC1 HRK RNF187 BEST1

Column: CCS3-18-e12047-s001.xlsx-Supplementary_Table_S7-Unnamed_2
Genes (65): CDK1 NASP SPICE1 CYB5B MIB1 PCDHB16 PRR5L DYNC1I1 ZGRF1 MYCN KIF11 TAS2R16 CENPK SLC2A12 ARHGAP20 ELOVL6 CDH10 HAPLN1 DCLRE1A PCNA HMGCR NEMP1 SEZ6L MCM3 SSUH2 PENK PLEKHA7 SPMIP8 PROKR1 ARHGEF39 SCN4B FZD1 PLCXD3 NPY1R SLFN13 TMSB15A RIBC2 FBXO43 ECT2 FZD8 PLD5 DCP2 PCSK2 POLQ GPR19 E2F8 TYMS EMP2 PBK ATAD2 LRTM1 ANKH UACA L3MBTL2 KCNA2 GAS1 PCDH17 PCDH9 MYO10 AMBN CCR7 TAS2R20 PRSS35 CXCR4 KNTC1

Column: CCS3-18-e12047-s001.xlsx-Supplementary_Table_S7-Unnamed_3
Genes (11): NDNF TRMT9B LIPI NOG NPTX2 LOXHD1 SYNPR CBLN2 ANGPTL4 IGSF10 SSTR1

Column: CCS3-18-e12047-s001.xlsx-Supplementary_Table_S9-Supplementary_Table_S9_Three_cluster_profiles_using_short_time-series_expression_miner_STEM_algorithm_in_A673pTERshCD99_model
Genes (247): SH3KBP1 PRKACB TM6SF1 ZNF541 SLC7A11 QKI ANGPTL1 CTSG LAD1 EVA1A MTHFS SCN3B KCNN4 MOV10L1 PNMA6E CORO2B TSPAN10 EBI3 COTL1 SPRR2A TMEM59L UNC5B PLA2G4C CAMK2N1 TIMP4 LRRN4CL CCDC102B ABCG1 HTR1F GSG1 NMRK1 UST FMOD SAMD12 INHBE CHMP4C REST ASS1 DLG1 FBLIM1 LAMP3 CH25H AKR1B1 SLC37A1 CSTA PELI2 BDKRB2 IL32 TMOD3 ETNK2 DNAAF4 CCN5 TMEM63C MGST1 INPP4B SPINK1 PARP8 SLC43A2 MRTFB FOSL2 GPNMB SCN9A TMEM200A SCRG1 CCN3 BDKRB1 ITGA3 IL7R DNAH10 OSTF1 LGI4 ULK4 CLIP1 ZNF260 ALDH2 KRT34 NGB GOLGB1 KLHDC7B FAR2 IGFBP6 ALCAM MYL5 DOCK11 TRIM66 SLC48A1 SGCG HSBP1L1 ARHGEF28 NUPR1 ELF1 PRDM5 NIBAN1 PLAC1 DISC1 MSRA BEND6 PLEKHB1 FERMT2 PSTPIP1 IGF2BP2 SPATA6 FLYWCH1 GULP1 PTGER1 DZIP3 TIMP3 LRP12 LURAP1L CXCL14 PXK ROCK2 RHOB RAB15 LIPH HLCS ICA1L SPOCK1 NUDT14 PCDHAC1 SIPA1L2 CYTL1 GUCY1A2 RIMS3 NRCAM NNT ARHGAP26 LOX CD164 ZNF423 MFAP4 UTS2B HMOX1 HMCN2 EFCAB6 LRRC49 TCEA1 SEPHS2 PCNX2 ACOT1 RBP1 KRT14 PKP2 ZBED3 RSPH1 ADGRG1 SDSL PTX3 ATP9A C1QTNF1 UNC5D PPIC CCPG1 CCDC159 CLGN RENBP MT1X MYOM1 DCLK1 GDF15 LPP SHTN1 RBKS CAVIN2 GAB1 ACAP2 ITGA6 MT-ND6 VEPH1 CTHRC1 DUSP18 BABAM2 NNMT PTPRJ ARHGAP5 KCNT2 MEI1 ZIC2 CRYAB CNN2 ANGPTL2 FYN SLC22A4 VPS13C HKDC1 S100P LY96 MPZ HRK BBS9 SYNE3 MT1F MEF2B PLCB1 SMKR1 CHRM1 ITPR1 KIF21A NEK1 GCC2 EZHIP GREM1 FBXO10 PYGO1 IDNK HHAT ANKRD22 PCDHAC2 FBXO11 ARHGEF2 GUCA2B ODAD2 MNX1 LPIN3 DCC GALNT9 MT1H RAB39B CMTM8 CPEB1 SORCS1 PTPRH ROCK1 CAB39L CLCN4 BBOF1 CACNA2D1 IL20RB SPX JAKMIP3 AFAP1L1 PRAG1 ESRP1 SUCLG2 SPOCD1 UPP1 ZFP36L2 CNTN6 SRXN1 ROBO1 NUAK1 RAB38 ALPK2 RGS5 FAIM2 ACTR2 RBMS3

Column: CCS3-18-e12047-s001.xlsx-Supplementary_Table_S9-Unnamed_1
Genes (21): PTPDC1 HBA2 SLC46A3 ATF3 FFAR3 SYTL1 HOXB9 CCNK ABLIM1 WARS1 CHAC1 ALDH1L2 AKNA ISG20 RNF187 PPP1R2 HEBP2 TRIB3 DDIT3 FUT1 GDAP1L1

Column: CCS3-18-e12047-s001.xlsx-Supplementary_Table_S9-Unnamed_2
Genes (99): TEX19 MSMO1 S1PR5 PDE6A PANK4 NUF2 CDC20 RUMY2 ZNF691 KMO MYCN SCNN1G GFRA2 DHCR24 KIF20A SSTR1 PRRT4 GAS1 NXN FAP CCDC142 KIFC1 ADGRF3 COL5A3 HS3ST4 DYNC1I1 ENPEP RFLNB FOXB1 EBP CYP4F22 DDB2 FEV IRX3 ZNF273 KIF2C PRR5L PHTF2 SLC16A13 MICB TOP2A ENDOG KCNAB3 ACLY KRTAP4-9 NUDT15 ZNF789 HAUS3 AFG2B NEMP1 SERPINB13 MYOM2 BCAS1 MYEOV SOX1 HMGCR TRAF2 NPTXR MRPL38 MZT2A SPIB UAP1 PCDH8 CSTF3 PIF1 ORC1 SLC30A3 NPY1R LMNB1 APBB1 ADRB3 SUN2 PDXP LOXHD1 PRSS35 AURKB ACP3 ETS2 FEZF1 SACK1D RMI2 RUMY4 PENK APELA TOR1B AURKA SLCO3A1 PPCS SLC26A2 ENOPH1 CKS1B RAMP1 IGSF10 PLEKHA7 CAPN10 TPPP KCTD19 PAPPA BHLHE22
